Gene lists read by software from the paper's tables and supplementary files (Rummagene). Names were converted to human gene symbols, whatever the organism studied; row order is not kept.

Genes (13): PDPR, PYHIN1, DZIP3, JUP, PTCRA, C1QTNF7, TIGIT, PDE3A, RGPD6, DUS4L-BCAP29, ZNF727, TBC1D3, GPR174
Column: nihpp-rs4171759v1.nxml-Table_1-SYMBOL

Genes (18): OAS3, XAF1, OAS1, PRLR, CMPK2, EPSTI1, SLC12A1, HERC6, IFI6, IFI44, OAS2, IFIT3, SIGLEC1, IFI44L, DDX60, RTP4, RSAD2, IFIH1
Column: nihpp-rs4171759v1.nxml-Table_2-Upregulated

Genes (16): IFI27, NKD1, IFIT1, CCDC194, ZCCHC2, SPATS2L, USP18, MX1, ANO5, PGAP1, FBXO39, HERC5, LY6E, CTXN2, ISG15, PLSCR1
Column: nihpp-rs4171759v1.nxml-Table_2-genes

Genes (16): CEP78, C19orf84, RAB33A, TOGARAM2, PCDH1, FCRL6, KLRC4, DLG5, S1PR5, COL6A2, SGCD, C1orf21, GLB1L2, TBX21, CLDND2, H4C12
Column: nihpp-rs4171759v1.nxml-Table_2-Downregulated_genes

Paper: PMC11092805
